Source: Rummagene, which extracts columns of genes from supplementary tables. Genes are given as human symbols even where the study used another organism, and not in the table's order.

Genes (5): APEX1 BRCA1 BRCA2 ERCC1 FANCA
Column: cas0105-0370.pdf-1-Unnamed_0

Paper: PMC4317796
